Source: Rummagene, which extracts columns of genes from supplementary tables. Genes are given as human symbols even where the study used another organism, and not in the table's order.

Genes (1092): A1BG A3GALT2 ABCB9 ABCC9 ABHD12B ABHD8 ABLIM2 ABT1 ACTA1 ACTR3B ACVRL1 ADAMTS15 ADAMTS20 ADAMTSL2 ADCY1 ADCY2 ADGRA2 ADGRB1 ADGRB2 ADGRL4 ADHFE1 ADORA2B ADRA1A ADRA2A ADRA2B ADRB3 AGAP1 AGPAT3 AHNAK AKR7L ALCAM ALG10 ALX1 ALX3 ALX4 AMH ANK1 ANKK1 ANKRD13B ANKRD23 ANKRD33B ANKRD35 ANO4 ANXA2 AP5Z1 APBA2 APBB1IP APC2 ARAP1 ARAP3 ARHGAP39 ARHGEF33 ARHGEF4 ARID1B ARID3C ARL5C ARL8B ASCL4 ASPG ATOH1 ATP11A ATP13A3 ATP8B2 ATP9B ATXN10 AVP AVPR1A B3GNT2 B3GNT6 B4GALNT1 BAHCC1 BAIAP2 BARHL1 BARHL2 BARX1 BARX2 BCL11B BCL2L11 BHMT BMPER BOD1L2 BSND BST1 BSX BTBD17 BUB3 C12orf42 C14orf180 C14orf39 C17orf107 C1QL1 C1QL4 C1orf141 C1orf87 C1orf94 C2CD4D C5orf52 C6orf132 CA4 CACNA1A CACNA1E CACNA1I CACNA2D4 CACTIN CALCB CAMK2B CAMK2N1 CAMKMT CAPN2 CAVIN2 CBFA2T3 CBLN1 CCDC13 CCDC177 CCDC60 CCDC81 CCDC88B CCK CCNI2 CD24 CD300A CD34 CD8A CDCA4 CDH17 CDH22 CDH26 CDHR2 CDKN2A CDKN3 CDX2 CEACAM3 CELF3 CELF4 CELF5 CELSR3 CEP295NL CFAP157 CFHR4 CFTR CHAT CHD2 CHFR CHL1 CHRD CIDEC CILP2 CIRSR CITED4 CKLF-CMTM1 CLDN11 CLDN6 CLEC14A CLEC3A CLIC6 CNTN4 COL4A1 COLEC11 COMMD3-BMI1 CORO1A COXFA4L2 CPE CPLANE2 CPLX1 CPLX2 CPXM2 CR1L CRACDL CRB2 CREB5 CRHBP CRIPTO CRISPLD2 CRYAB CRYGD CRYGN CSF3R CSNK1D CTBP2 CTDP1 CTIF CTNNA2 CTSZ CUEDC1 CXCL5 CYP26C1 CYREN CYS1 CYTH2 DAB2IP DBX1 DCBLD1 DCHS2 DCLK1 DCSTAMP DENND3 DHH DIDO1 DLEU7 DLGAP3 DLK1 DLL3 DLX1 DLX2 DLX4 DMBX1 DMGDH DMRT1 DMRT2 DMRT3 DMRTA2 DNAAF3 DNAH1 DNAJB12 DNM2 DNMT3A DOT1L DPP6 DPYS DRD4 DRD5 DTX1 DUOX1 DUOX2 DUOXA2 DUSP29 DUSP4 DYNLT5 E2F8 EBF2 EBF3 ECRG4 EED EEF1A2 EFR3B EHD1 EHMT1 EIF5 ELAVL2 ELAVL4 ELFN2 EMP2 EMX1 EMX2 EN1 EN2 EOMES EPHA10 EPHA2 EPHB1 EPHX3 EPS8L1 ERG ESPN ESRRG ETS1 ETV3 EVX1 EVX2 EXOC1L EXOC3L4 EXOSC2 EYA1 F10 FAM163B FAM20A FAM217A FAM53B FAM78A FAM8A1 FANCC FBXL16 FCGR1A FERD3L FEZF1 FEZF2 FGF12 FGF5 FGF8 FGR FHAD1 FOXA2 FOXB1 FOXB2 FOXC1 FOXD1 FOXD2 FOXD4 FOXE1 FOXF1 FOXF2 FOXI2 FOXL2 FOXO6 FOXP2 FRAT1 FRMD1 FZD10 FZD2 FZD5 FZD8 GABRB3 GAD1 GADD45G GAREM2 GATA2 GATA3 GATA4 GBX2 GCC1 GCK GCM2 GDF1 GDF6 GDNF GFOD1 GFRA1 GFRA2 GHSR GJA3 GJB6 GLG1 GLI2 GLS2 GMDS GMPR GP9 GPNMB GPR12 GPR132 GPR39 GPR62 GPRC5B GPRC5C GPRIN1 GRB10 GREB1 GRID1 GRIK2 GRIK3 GRIN1 GRIN2D GRK2 GRM3 GRXCR2 GSC GSE1 GSTM5 GUCA1A GUCY2D H1-1 H2AJ H2BC14 H2BC3 H2BC6 H4C6 HAND1 HAS1 HCK HCN2 HERC2 HES2 HES3 HGFAC HHEX HIC1 HIVEP3 HJV HLA-E HLX HMGA1 HMX2 HMX3 HNF1B HNF4G HOXA1 HOXA13 HOXA2 HOXA7 HOXA9 HOXB13 HOXB7 HOXC12 HOXC4 HOXD10 HOXD11 HOXD12 HOXD13 HOXD3 HOXD9 HPF1 HPN HPSE2 HS6ST1 HSD17B3 HSF4 HSPB6 HTATIP2 HTR1A HTR1B HTR6 ICAM4 ICAM5 IDE IFFO1 IFNA8 IFT38 IGSF21 IGSF9B IL17C IL17REL IL4I1 ILDR2 IMPA2 INPP5A INSRR IQSEC1 IRAK1BP1 IRX1 IRX2 IRX3 IRX4 IRX5 ISL1 ISL2 ISLR2 ITGB7 ITM2C ITPKA ITSN2 IZUMO1 JAG2 JAM3 JPH3 JPH4 JSRP1 KBTBD12 KCNA1 KCNB1 KCNC2 KCNE3 KCNH2 KCNH3 KCNJ1 KCNJ8 KCNK2 KCNN4 KCNQ4 KCNS1 KCP KDR KHDC1 KIF19 KIF21A KIF22 KIRREL3 KLC1 KLF13 KLF14 KLF2 KLF4 KLHDC7B KLHDC8A KLHL26 KLHL35 KMT5A KRABD3 KREMEN2 KRT18 KRT3 KRT7 KRT72 KRT86 L1TD1 LACTBL1 LAMP5 LARGE2 LBX1 LBX2 LECT2 LEFTY1 LEP LHX1 LHX2 LHX3 LHX4 LHX5 LHX6 LHX8 LHX9 LIMD1 LIMK1 LIN28B LMX1A LMX1B LPCAT1 LRFN2 LRIT1 LRRK1 LTC4S LXN LYPD5 M1AP MAB21L3 MAD1L1 MAF MAFA MAFB MAFG MAGI2 MAJIN MAP3K6 MAPK8IP2 MARCHF6 MAST1 MATN4 MBD1 MBP MCIDAS MCUR1 MDGA1 MECOM MEGF11 MEI1 MEIOB MEIS1 MEIS2 MESP2 METAP1D METAP2 METTL21A MFHAS1 MGARP MGAT4D MGAT5 MGAT5B MIDN MKX MNX1 MRM1 MS4A15 MSX1 MT1B MTAP MTMR7 MYBPC1 MYF6 MYO16 MYO1G MYO3A MYOZ3 N4BP1 NAALADL1 NAB2 NAT16 NAT2 NAV1 NAV2 NBEA NBEAL2 NCOR2 NDUFA8 NDUFAF6 NEFH NEFL NEFM NEURL1 NEURL3 NEUROD1 NEUROG1 NEUROG3 NFATC1 NFIX NHERF2 NHLRC1 NINJ2 NKAPL NKX1-1 NKX2-1 NKX2-2 NKX2-3 NKX2-4 NKX2-5 NKX2-6 NKX2-8 NKX3-2 NKX6-1 NKX6-2 NOL4L NOM1 NOS1 NOS3 NOVA2 NPAS3 NPFFR1 NPHS1 NPLOC4 NPTX1 NPY NR2E1 NR2F1 NR4A2 NR5A1 NR5A2 NRARP NRN1 NRP2 NRXN2 NSD1 NSMCE1 NSMF NT5M NTN1 NTSR2 NUDT1 NUP58 NUPR2 NXPH1 NXPH4 OCA2 OGDHL OGFOD3 OGFR OLIG2 OLIG3 ONECUT1 ONECUT2 OR1E1 OR2S2 OSR1 OSR2 OSTM1 OTP OTUD7A OTX1 OTX2 OXCT2 OXT P2RY2 PABPC1 PADI2 PALLD PAPLN PAPOLA PAPOLB PARP15 PAX1 PAX2 PAX3 PAX5 PAX6 PAX8 PAX9 PBX3 PCDH17 PCDH7 PCDH8 PCDHA10 PCDHA11 PCDHA12 PCDHA13 PCDHA2 PCDHA3 PCDHA5 PCDHA6 PCDHA7 PCDHA8 PCDHAC1 PCDHB10 PCDHB11 PCDHB12 PCDHB13 PCDHB14 PCDHB16 PCDHB2 PCDHB3 PCDHB4 PCDHB6 PCDHB7 PCDHB9 PCDHGA1 PCDHGA10 PCDHGA11 PCDHGA12 PCDHGA2 PCDHGA3 PCDHGA5 PCDHGA6 PCDHGA8 PCDHGA9 PCDHGB1 PCDHGB2 PCDHGB3 PCDHGB5 PCDHGB6 PCDHGB7 PCSK2 PDCD1 PDGFRA PDPN PDX1 PEAR1 PEX14 PEX5L PGF PGLYRP1 PHF19 PHF21B PHLDB1 PHOSPHO2-KLHL23 PHOX2A PHOX2B PHPT1 PIP4K2A PIP5K1C PITX1 PITX2 PITX3 PKN1 PKNOX2 PKP1 PLCG2 PLCL2 PLEC PLEKHB1 PLEKHO2 PLXNB2 PNPLA1 POMC POU3F2 POU3F3 POU4F2 PPFIA3 PPFIA4 PPM1N PPP1R13L PPP1R15A PPP1R3G PPP2R2D PRAC1 PRAC2 PRDM1 PRDM12 PRDM13 PRDM14 PRDM16 PRDM6 PRIMA1 PRLHR PROCA1 PROP1 PRR15 PRR36 PRRT1B PRRX1 PRSS16 PRSS55 PSD PSMB7 PTCH1 PTF1A PTHLH PTP4A2 PTPN2 PTPRN2 PTPRS PWWP2B PYGL QKI RAB12 RACGAP1 RADIL RALGDS RAP1GAP2 RASL10A RASSF1 RAX RBBP8NL RBFOX3 RBPJL RBSN RESP18 RGCC RGMA RGR RGS10 RGS20 RGS3 RHBG RHCG RHOF RIN3 RINL RIPPLY3 RMI2 RNF111 RNF126 RNF17 RNF207 RNF216 RNF220 RNH1 RPL22 RPL3 RPS19BP1 RPTOR RRAGC RSPO2 RUNDC3A RUNX2 RXFP3 S100A7 S1PR5 SALL1 SALL3 SATB2 SBNO2 SCAND3 SCAPER SCARF1 SCN4A SCN8A SCNN1A SCT SCUBE1 SDC1 SDK1 SEMA3F SEPSECS SEPTIN9 SEZ6L2 SFMBT2 SFRP2 SFTPD SH2D3A SH3BP4 SH3GL1 SH3TC1 SHANK2 SHCBP1L SHH SHOX2 SIM1 SIM2 SIX1 SIX2 SIX3 SKAP2 SKI SKOR1 SKOR2 SLC12A5 SLC12A7 SLC14A1 SLC15A3 SLC16A5 SLC17A6 SLC17A7 SLC17A9 SLC20A2 SLC24A2 SLC25A47 SLC26A8 SLC2A14 SLC32A1 SLC35D3 SLC35D4 SLC38A8 SLC41A2 SLC4A10 SLC6A3 SLC6A5 SLC8A2 SLCO5A1 SMAD3 SMIM45 SMYD4 SOCS3 SOD3 SORCS2 SOX17 SOX6 SP6 SP8 SP9 SPAG6 SPATA18 SPATS1 SPDYA SPEG SPG7 SPMAP2 SPPL2B SPRED2 SPRED3 SPSB1 SPTBN1 SPTLC2 SRCIN1 SRGAP3 SRRM4 SRXN1 SSB SSC5D SSH1 SSTR1 ST18 STAB1 STAP2 STK10 STK24 STK3 STMN3 STX2 SYCP2L SYMPK SYNGR3 SYT7 TAC1 TAC4 TAFA2 TAL1 TBC1D31 TBCA TBPL2 TBR1 TBX1 TBX15 TBX18 TBX20 TBX3 TBX4 TBX5 TBXT TCF21 TCF7L1 TCHH TCL1A TCP11 TDRD10 TERT TF TFAP2A TFAP2B TFAP2C TFAP2E TFEB THPO THSD4 TIFAB TIGIT TLR5 TLX1 TLX2 TLX3 TMEM121 TMEM132E TMEM171 TMEM181 TMEM250 TMEM275 TMEM54 TMIE TMTC1 TNIP2 TNRC6C TNS1 TOR4A TP73 TPM1 TRABD2B TRAF3IP3 TRH TRIM25 TRIM58 TRMT1 TRPM1 TRPM2 TRPM8 TSC22D4 TSHZ3 TSPAN17 TSPEAR TTBK1 TTC34 TTC6 TTLL10 TUBB6 TULP1 TWIST1 TWIST2 TXNRD1 UBD UBE2E1 UBE2I UBE2QL1 UBE3C UBL4B UCKL1 UHRF2 ULBP1 UNC13A UNC13D UNC5A UPF1 USP12 USP29 USP3 USP54 VAPA VAX1 VAX2 VGLL2 VIPR2 VMO1 VPS26C VSTM2B VSTM2L VSX1 WAPL WDR11 WDR41 WFIKKN1 WIPF3 WNK2 WNK4 WNT3A WNT6 WNT7B WRAP73 WT1 XKR7 XPNPEP1 YAE1 YPEL1 ZAR1 ZBED11 ZBTB10 ZBTB17 ZBTB7A ZC3H12D ZC3H18 ZC3HAV1 ZCCHC14 ZDHHC1 ZDHHC19 ZFHX3 ZFP36 ZFP36L1 ZFP36L2 ZFP41 ZFP42 ZFP90 ZIC1 ZIC2 ZIC4 ZIC5 ZMYM1 ZMYND10 ZNF132 ZNF154 ZNF175 ZNF219 ZNF236 ZNF253 ZNF273 ZNF341 ZNF395 ZNF418 ZNF420 ZNF503 ZNF518B ZNF536 ZNF541 ZNF565 ZNF577 ZNF587B ZNF648 ZNF678 ZNF706 ZNF709 ZNF710 ZNF718 ZNF724 ZNF764 ZNF776 ZNF777 ZNF782 ZNF99 ZPBP ZSCAN1 ZSCAN18
Column: 43018_2022_415_MOESM2_ESM.xlsx-SupplementaryTable4-Unnamed_3
Caption: incorporated an in-house library preparation method to allow sample multiplexing before enrichment (T7-MBD-seq) (Fig. **1**)  Supplementary Tables 1–9

Genes (231): ABHD11 ACCS ACRBP ACTR3B ACTR3C AGAP1 AGRN AHNAK ALG10B ALOXE3 ANK1 ANK2 ANKRD44 APBB2 APC2 ARHGAP23 ARHGEF17 ARK2C ASCL1 ASIC4 ASPSCR1 ATP6V1H ATXN10 ATXN7L1 BAIAP2 BICRA BTRC BUB3 C1orf210 C2CD4D C9orf72 CACNA1A CASZ1 CATSPERQ CCDC33 CCDC88B CCN1 CD151 CD40 CD9 CDC25B CDCA7 CEP131 CFAP251 CHAT CHST3 CLDN9 CLEC3A CLIC6 CNGB1 CNKSR3 CNTN4 COL9A1 CORO7-PAM16 COXFA4L2 CPLX1 CRTC1 CSK CTSD CTTN CUEDC1 CUX1 CUX2 DENND1A DIP2C DLGAP1 DNAAF5 DNAL1 DSCAM DTX1 DUSP15 EBF3 EEF1A1 EIPR1 EMP3 EPCAM ESPN EVX2 FBLN7 FBRSL1 FBXW8 FOXB1 FOXB2 GAS7 GLT1D1 GNAI2 GNG7 GREB1 GRIK4 GRIN3A GSE1 H2BC11 HDAC4 HES6 HIC1 HMX2 HOXD10 HS3ST2 HS6ST1 HSBP1L1 IGF1R IQSEC1 IRF6 IRF7 IRX3 IRX5 ISLR2 ITPRIPL2 JAK1 JAKMIP3 KCNF1 KCNH2 KCTD16 KIF19 KLF13 KRT8 LARP1 LIMK1 LMO1 LRFN1 LRP5 LRRC28 LSAMP LTBP3 MACROD1 MAD1L1 MAFK MAML3 MAPK13 MAPK8IP3 MARVELD1 MARVELD2 MCF2L MEGF6 MICAL2 MISP MMP17 MRC2 MRPS23 MS4A15 MSRA MUC1 MVK MX2 MYH9 MYO1D NACC2 NETO1 NEUROD1 NEXN NFIC NFIX NINJ2 NOC4L NOTCH3 NRGN NT5C OLIG2 PAH PAX6 PAXX PCSK2 PCSK9 PHACTR3 PHTF1 PIK3R1 PLEKHM3 POTEC PRKCE PRKD2 PTPN18 PTPRF PTPRN2 PVALEF PYGL R3HDML RAB19 RALGAPA2 RAP1GAP RPL13 RPS6KL1 SCARB1 SEMA6B SEPTIN9 SERINC5 SH3GLB1 SHC2 SHF SLC24A4 SLC29A4 SLC45A4 SLC7A7 SMOC2 SNN SNX29 SORL1 SOX11 SP6 SPIRE2 SRRM4 SSBP3 ST14 SYNGR3 SYTL3 TCAF1 TEAD1 TF TFAP2B TFCP2 TIFAB TMEM51 TNIK TOR4A TPGS1 TPM2 TRAF3IP2 TRIM15 TSKS TSPAN18 TSPAN4 TTC6 TUBGCP2 TXNRD2 UBE2D2 UBE2I UHRF1 UNC13A WWTR1 ZFHX3 ZNF653 ZNF716
Column: 43018_2022_415_MOESM2_ESM.xlsx-SupplementaryTable8-Unnamed_3
Caption: incorporated an in-house library preparation method to allow sample multiplexing before enrichment (T7-MBD-seq) (Fig. **1**)  Supplementary Tables 1–9

Paper: PMC9586870 (part 3 of 3)
